Source: Rummagene, which extracts columns of genes from supplementary tables. Genes are given as human symbols even where the study used another organism, and not in the table's order.

Genes (1058): A2M, AARS1, ABCD3, ABCE1, ABCF2, ABHD16A, ABI3BP, ABLIM3, ABR, ACAA1, ACAT1, ACAT2, ACLY, ACO1, ACOT7, ACOT9, ACP1, ACSL3, ACTA1, ACTC1, ACTN4, ACTR1A, ACTR1B, ACTR3, ADAM10, ADAM23, ADAMTS13, ADAMTSL4, ADCY9, ADD1, ADD3, ADGRL2, ADK, ADPGK, AFP, AGL, AGPAT1, AGRN, AHCYL1, AHSG, AIMP1, AK1, AK3, AK4, AKAP12, AKR1A1, AKR1C1, AKT1, ALAD, ALB, ALCAM, ALDH16A1, ALDOA, ALDOB, ALG5, ALOX12, ANGPTL2, ANKFY1, ANKRD13A, ANKRD28, ANTXR1, ANTXR2, ANXA2, AP1B1, AP2B1, AP3B1, AP3S1, APMAP, APOL2, APPL2, ARAF, ARCN1, ARF4, ARFGAP1, ARG1, ARHGAP35, ARHGAP4, ARHGAP45, ARHGDIA, ARHGEF17, ARL15, ARL3, ARL6IP5, ARPC1B, ARPC2, ARPC3, ARPC4-TTLL3, ARPC5, ASMTL, ASPH, ATAD3A, ATG3, ATL3, ATOX1, ATP11B, ATP13A3, ATP1B3, ATP2B1, ATP2B4, ATP5F1C, ATP5F1D, ATP5PB, ATP5PO, ATRN, ATXN10, ATXN2, B2M, B4GALT1, BAG2, BAG3, BAG5, BAIAP2L1, BAK1, BCAP29, BCAP31, BCAT2, BDH2, BICD2, BID, BPNT1, BST1, BTF3, C1QB, C1QC, C1R, C1S, C4A, C4BPA, C4BPB, C5, C6orf120, C7, C8A, C8B, C8G, C9, CA13, CACYBP, CADM1, CALD1, CALR, CALU, CAMK1, CAMK2D, CAMP, CAND1, CANX, CAP1, CAPN2, CAPRIN1, CAPZB, CARS2, CASP3, CAST, CAV1, CAVIN1, CAVIN2, CBS, CCDC25, CCDC47, CCL5, CCN1, CCNYL1, CCT2, CCT3, CCT5, CCT6A, CCT8, CD37, CD40, CD5L, CD99L2, CDC42, CDH6, CDK5RAP3, CEMIP, CFH, CFHR1, CFL1, CFL2, CHCHD3, CHIA, CHMP3, CHMP6, CHUK, CIAO1, CIAO2B, CIB1, CISD2, CKAP4, CKB, CLDND1, CLEC11A, CLIP1, CLMP, CLTA, CLTB, CLTC, CLU, CMBL, CMPK1, CNDP1, CNN2, CNOT12, CNP, CNRIP1, CNTN1, COL10A1, COMP, COMT, COPA, COPB2, COPS2, COPS3, COPS5, COPS6, COPS7B, CORO1B, CORO1C, CORO7, COTL1, COX6B1, COXFA4, CPN1, CPT1A, CRTAC1, CRTAP, CS, CSDE1, CSRP1, CST3, CSTA, CSTB, CTBP2, CTDSP1, CTPS1, CTSA, CTSB, CTSL, CTTN, CUL2, CUL3, CUL4B, CUTA, CYB561, CYB5B, CYP1B1, DAD1, DAG1, DCAF7, DCPH1, DCTN2, DCTN5, DDAH1, DDX19B, DDX3Y, DECR2, DENND4C, DERA, DHCR7, DHX29, DNAJA2, DNAJC10, DNASE1L1, DNM2, DNPH1, DOK2, DOK3, DPM1, DPP3, DPP9, DPYS, DRG1, DSC1, DST, DUSP23, DYNC1H1, DYNC1I2, DYNC1LI2, DYNLL1, ECE1, ECH1, ECM1, ECPAS, EEA1, EEF1A1, EEF1G, EEF2, EFEMP1, EFEMP2, EFHD2, EHD2, EHD3, EHD4, EIF1AY, EIF2B1, EIF2B3, EIF2S2, EIF2S3, EIF3A, EIF3C, EIF3D, EIF3H, EIF3K, EIF4A1, EIF5, EIF5A, ELMO1, ELMO2, ELMOD2, ELOB, EMC7, EMILIN1, EML2, EML4, ENAH, ENDOD1, EPB41L2, EPHX1, EPN1, EPS8, ERBIN, ERGIC1, ERLIN1, ERLIN2, ERP29, ERP44, ESAM, ETFA, EXOC4, EXOC5, EXOC7, EXT1, F10, F11, F2, F2R, F7, FABP1, FAF2, FAM114A1, FAM120A, FAM3C, FASTKD4, FBLN1, FCGBP, FCN2, FCN3, FERMT2, FGA, FGB, FGL2, FKBP2, FKBP3, FKBP9, FLII, FLNB, FLNC, FMNL3, FMOD, FN3K, FOCAD, FRMD8, FSCN1, FST, GADD45GIP1, GANAB, GBP1, GC, GCA, GCDH, GCLM, GDI1, GET3, GFM1, GFPT1, GGT1, GIT1, GJA1, GLG1, GLIPR1, GLOD4, GLUD1, GMDS, GNAS, GNE, GNL1, GOLGA3, GP6, GPI, GPR108, GPS1, GRHPR, GRPEL1, GSS, GSTO1, GTPBP2, GYG1, GYPC, H2BC11, HABP2, HACL2, HADH, HARS1, HDLBP, HEBP1, HGFAC, HIBADH, HK1, HM13, HMOX2, HNRNPAB, HNRNPC, HNRNPF, HNRNPH3, HNRNPK, HNRNPL, HNRNPM, HPCAL1, HSD17B11, HSP90AA1, HSP90AB1, HSP90B1, HSPA2, HSPA4, HSPA5, HSPA8, HSPA9, HSPB1, HSPBP1, HTT, HYCC1, HYOU1, IARS1, IDH3A, IGBP1, IGF1, IGF2, IGF2BP2, IGFBP2, IGFBP6, IGLL5, IKBIP, IKBKG, IL1RAP, IL6ST, IMMT, IMPDH2, IPO5, IQGAP1, IQGAP2, IST1, ITGA1, ITGA4, ITGB1, ITGBL1, ITIH2, ITIH3, ITPA, IVD, JAK1, JCHAIN, KALRN, KDSR, KHDRBS1, KIAA0513, KIF13B, KIF5B, KLC2, KPNA3, KPNA6, KPNB1, KRT6A, KRT7, KYAT3, LACTB, LAMB1, LAMP1, LAMP2, LARS1, LASP1, LDLR, LEPROT, LGALS1, LGALS3BP, LIMA1, LIMS2, LMAN1, LMBRD2, LMCD1, LMF2, LMNA, LNPK, LOC102724971, LONP1, LOX, LPAR1, LRBA, LRCH3, LRPAP1, LRRC59, LSM12, LTBP1, LTF, LUM, LYPLA1, LYZ, M6PR, MAGT1, MAN1A1, MAN2C1, MANF, MAP1B, MAP1LC3B2, MAP2K1, MAP2K2, MAP3K5, MAP4, MASP1, MASP2, MAT2A, MBOAT2, MBOAT7, MCTS1, MDH1, MELTF, MFAP2, MFSD1, MICOS10, MICOS13, MIEF1, MIF, MINDY1, MINK1, MMS19, MOGS, MPDU1, MRGPRF, MRPL21, MRPL3, MRPL44, MRPS16, MRPS22, MSN, MST1, MT-CO2, MT1F, MTCH2, MTHFD1L, MTHFD2, MTOR, MTPN, MVP, MXRA7, MXRA8, MYG1, MYH14, MYL12A, MYO1B, MYO1C, MYO1D, MYOF, NAA10, NAA35, NANS, NAPG, NBEAL2, NCAM1, NCSTN, NDUFA12, NDUFA8, NDUFB11, NDUFB5, NDUFB9, NECTIN2, NEDD8-MDP1, NEK9, NFKB2, NHERF1, NIBAN1, NME1-NME2, NNMT, NOMO1, NPC1, NPEPPS, NPM1, NPTN, NQO1, NRAS, NTMT1, NUCB1, NUCLEOLIN, NUDT16, NUMB, NUP93, OLA1, OLFML3, OPA1, OPTN, OSBPL8, OSTF1, OTUB1, OXSR1, P2RX1, P3H1, P3H3, P3H4, P4HA2, P4HB, PA2G4, PABPC1, PABPC4, PACSIN2, PACSIN3, PAFAH1B1, PAFAH1B2, PAICS, PARK7, PARP4, PBDC1, PBXIP1, PCBD1, PCBP1, PCBP2, PCLO, PCMT1, PCYOX1, PDCD6IP, PDGFRA, PDIA4, PDIA6, PDLIM5, PEA15, PEF1, PELO, PEPD, PEX11B, PFDN2, PFDN5, PFKM, PFN2, PGK1, PGM1, PGP, PGRMC1, PGRMC2, PHGDH, PHPT1, PI4K2A, PICALM, PIGR, PIGS, PIK3CB, PIK3CG, PIK3R4, PKM, PLAA, PLCB4, PLCG2, PLEC, PLEK, PLOD2, PLS3, PLXDC2, PMVK, PNPLA6, PON2, POR, POTEF, PPA2, PPARD, PPFIBP1, PPIA, PPIB, PPP1CB, PPP1R12A, PPP1R18, PPP2CB, PPP2R1A, PPP2R5C, PPP3CB, PRDX1, PRDX2, PRDX3, PRDX4, PRDX5, PREP, PRG4, PRKAR2A, PRKAR2B, PRKCA, PRKCB, PRKCD, PRKCSH, PRKDC, PRKRA, PRMT1, PRMT5, PROS1, PROSER2, PRPS1, PRPSAP1, PRTFDC1, PSAT1, PSMA2, PSMA5, PSMB1, PSMB10, PSMB5, PSMC1, PSMC2, PSMC3, PSMC5, PSMD1, PSMD13, PSMD14, PSMD2, PSMD4, PSMD6, PSME2, PSTPIP2, PTBP1, PTGES2, PTP4A2, PTPA, PTPN23, PTPN9, PTPRA, PTPRJ, PTTG1IP, PTX3, PVR, PXDN, PXN, PYGL, PZP, QDPR, RAB10, RAB11B, RAB11FIP5, RAB13, RAB18, RAB1A, RAB23, RAB2A, RAB31, RAB35, RAB5C, RAB7A, RAB8A, RAB8B, RABEP2, RABGAP1, RABGGTA, RAC1, RACK1, RAD23B, RAI14, RALA, RALB, RANBP1, RAP1B, RAP1GAP2, RAPH1, RASA1, RASA3, RASGRP2, RBP4, RDX, RECQL, REEP5, RER1, RGN, RGS6, RHOA, RIDA, RILPL1, RNH1, RPL10, RPL10A, RPL11, RPL12, RPL13, RPL14, RPL15, RPL17, RPL18, RPL18A, RPL19, RPL21, RPL23, RPL28, RPL3, RPL30, RPL31, RPL32, RPL34, RPL35, RPL36A, RPL36AL, RPL37, RPL38, RPL5, RPL6, RPL7A, RPL8, RPL9, RPLP0, RPN1, RPN2, RPS10-NUDT3, RPS11, RPS12, RPS15, RPS15A, RPS16, RPS19, RPS2, RPS21, RPS23, RPS24, RPS25, RPS26, RPS3, RPS4Y1, RPS5, RPS6, RPS7, RPS8, RPS9, RRAD, RRAGB, RRAS, RRAS2, RRBP1, RTCA, RTCB, RTRAF, S100A10, S100A11, S100A4, S100A6, SAMD9, SBDS, SCAMP1, SCP2, SCRIB, SCRN1, SCYL1, SDF2, SDHB, SEC11A, SEC22B, SEC23IP, SEC24C, SEC61B, SEC62, SEL1L, SELENOP, SEPTIN10, SEPTIN11, SEPTIN6, SEPTIN7, SERBP1, SERINC1, SERPINA4, SERPINB3, SERPINB8, SERPINC1, SERPINE1, SERPINE2, SERPINF1, SERPINF2, SERPING1, SERPINH1, SGPL1, SH3GLB1, SKAP2, SKP1, SLC16A2, SLC1A4, SLC25A22, SLC25A24, SLC25A3, SLC25A6, SLC30A7, SLC35B2, SLC38A1, SLC38A5, SLC39A14, SLC3A2, SLC44A2, SLC7A1, SLC7A6, SLFN14, SLIT2, SLK, SLMAP, SMS, SMYD5, SND1, SNUPN, SNX12, SNX17, SNX3, SNX5, SNX6, SOD2, SPCS1, SPCS2, SPHK1, SPOCK1, SPP2, SPRR3, SPTB, SRGAP2, SRP68, SSR3, SSR4, STAT5A, STC2, STIP1, STK26, STK3, STK39, STRAP, STT3A, STX11, STX12, STX4, STXBP3, SUGT1, SULT1A3, SUN2, SUPT5H, SUSD1, TAF15, TAGLN, TALDO1, TANGO2, TAOK3, TAX1BP3, TBC1D13, TBC1D2, TBCB, TBCE, TBK1, TCP1, TG, TGFB1, TGM2, THBS1, THBS2, THBS4, TICAM2, TIGAR, TIMP1, TJP1, TKFC, TLN2, TM9SF4, TMED10, TMED2, TMEM109, TMEM43, TMX1, TNC, TNPO3, TNXB, TOM1, TOMM34, TOMM70, TOR1AIP2, TOR1B, TP53I11, TPD52L2, TPM2, TPM4, TRAM1, TRAPPC2L, TRAPPC3, TREML1, TRIM3, TRIOBP, TRIP10, TSPAN14, TSPAN15, TSPAN32, TSPAN33, TSPAN9, TST, TTC7B, TTLL12, TUBA1A, TUBA8, TUBB, TUBB1, TUBB3, TUBB6, TUBGCP3, TUSC3, TWF1, TWF2, TXLNA, TXNDC17, TXNDC5, TXNDC9, TXNRD1, U2AF1, UAP1, UAP1L1, UBA5, UBE2M, UBE2Z, UBLCP1, UBR1, UBTD2, UCHL1, UCHL3, UGDH, UPF1, UQCRC1, UQCRFS1, UROD, USO1, USP15, USP24, VAMP5, VAMP8, VANGL1, VARS1, VAV1, VCP, VDAC1, VDAC2, VIM, VPS11, VPS13A, VPS18, VPS26A, VPS36, VPS4B, VTN, VWF, WASHC4, WASHC5, WDR13, WNT5A, WNT5B, YARS1, YBX1, YES1, YWHAE, YWHAG, YWHAH, YWHAQ, YWHAZ, ZMPSTE24
Column: JEX2-3-e159-s003.xlsx-HS_vs_SU-Gene_Symbol; JEX2-3-e159-s003.xlsx-HS_vs_SU-Sample; JEX2-3-e159-s003.xlsx-HS_vs_SU-Gene_Symbol_1; JEX2-3-e159-s003.xlsx-SU_vs_HS-Gene_Symbol

Genes (1421): A2M, AARS1, AARSD1, ABCC1, ABCD3, ABCE1, ABCF2, ABHD16A, ABI1, ABLIM3, ABR, ACAA1, ACAA2, ACADVL, ACAT1, ACLY, ACO2, ACOT2, ACOT7, ACOT9, ACOX1, ACP1, ACSL3, ACTA1, ACTN3, ACTN4, ACTR1B, ADAM10, ADAM23, ADAMTS1, ADAMTS2, ADAMTS5, ADAMTSL1, ADCY9, ADD1, ADD3, ADGRL2, ADI1, ADK, ADPGK, ADRM1, ADSS2, AEBP1, AFAP1, AFG3L2, AGPS, AHCY, AHNAK, AHSA1, AIDA, AIFM1, AIMP1, AIP, AK1, AK3, AKR1A1, AKR1C1, AKR7A2, AKT1, ALCAM, ALDH16A1, ALDH18A1, ALDH1L2, ALDH3B1, ALDH4A1, ALDH7A1, ALDOA, ALG5, ALOX12, ANGPT1, ANGPTL4, ANGPTL6, ANK1, ANKFY1, ANKRD13A, ANO6, ANP32B, ANPEP, ANTXR1, ANTXR2, ANXA2, ANXA5, ANXA6, AP2A2, AP2B1, AP2M1, AP3B1, AP3S1, APMAP, APOC1, APOC3, APOE, APOL1, APOL2, APOM, ARAP1, ARF4, ARF6, ARFGAP2, ARHGAP35, ARHGAP4, ARHGAP45, ARHGAP6, ARHGDIA, ARHGDIB, ARHGEF17, ARL15, ARL3, ARL6IP5, ARRB1, ASAH1, ASAP1, ASL, ASMTL, ASNS, ASPH, ASS1, ATAD3A, ATAD3B, ATG3, ATIC, ATL3, ATOX1, ATP11B, ATP11C, ATP13A3, ATP1A1, ATP1B3, ATP2A3, ATP2B1, ATP2B4, ATP2C1, ATP5F1A, ATP5F1B, ATP5F1C, ATP5F1D, ATP5IF1, ATP5MF-PTCD1, ATP5MG, ATP5MJ, ATP5PB, ATP5PD, ATP5PF, ATP5PO, ATP6V0D1, ATP6V1B2, ATP6V1H, ATP8A1, ATXN2, B2M, BABAM1, BAG2, BAG3, BAG5, BAG6, BAIAP2L1, BAK1, BAX, BCAP29, BCAP31, BCS1L, BDH2, BICD2, BLVRB, BRK1, BSG, BST1, BTF3, BTK, BTN2A1, BZW1, C1QA, C1QB, C1QBP, C1QC, C1R, C1S, C3, C4B, C4BPA, C4BPB, C5, C6, C7, C8A, C8B, C8G, C9, CA2, CACNA2D1, CACYBP, CALCOCO2, CALD1, CALR, CALU, CAMK2D, CAND1, CANX, CAPN2, CAPRIN1, CARM1, CAST, CAV1, CAVIN1, CAVIN2, CAVIN3, CBS, CCDC47, CCL5, CCN1, CCNYL1, CCT2, CCT3, CCT6A, CCT8, CD226, CD36, CD37, CD40, CD5L, CD9, CDC42, CDH13, CDH5, CDIPT, CDK5, CDK5RAP3, CEMIP, CEMIP2, CERCAM, CERT1, CETP, CFH, CFHR1, CFHR2, CFHR3, CFHR5, CFL1, CFL2, CFP, CHCHD3, CHMP1A, CHMP4B, CHP1, CIAO1, CIAO2B, CKAP4, CLDN3, CLDN5, CLDND1, CLEC1B, CLIC4, CLINT1, CLIP1, CLMP, CLPTM1, CLTA, CLTB, CLTC, CLU, CMBL, CMIP, CMPK1, CMTM5, CNBP, CNOT12, CNP, CNRIP1, COASY, COL11A1, COLEC10, COLEC11, COLGALT1, COMMD8, COMT, COPB1, COPB2, COPE, COPS3, COPS4, COPS6, COPS7A, COPS7B, COPS8, CORO1A, CORO1B, CORO1C, COTL1, COX4I1, COX5B, COX6B1, COX7A1, COXFA4, CP, CPT1A, CPT2, CRELD1, CRIP2, CRTAP, CRYAB, CRYZ, CS, CSDE1, CSK, CTDSP1, CTHRC1, CTNNA1, CTNND1, CTPS1, CTPS2, CTSA, CTSB, CTTN, CUL3, CUL4B, CXCR4, CYB561, CYB5B, CYB5R3, CYC1, CYFIP1, CYP1B1, DAB2, DAD1, DBN1, DBNL, DCTN1, DCTN2, DDAH1, DDB1, DDR2, DDT, DDX1, DDX3X, DDX3Y, DECR1, DECR2, DENND3, DERA, DERL2, DGKA, DHCR7, DHRS7, DIAPH1, DMBT1, DNAJA2, DNAJB11, DNAJC10, DNAJC13, DNAJC5, DNAJC7, DNM1, DNPH1, DOCK11, DOCK7, DOK2, DOK3, DPM1, DPP3, DPP4, DPP9, DPYSL2, DPYSL3, DSTN, DTYMK, DYNC1H1, DYNC1I2, DYNC1LI2, DYNLT1, ECE1, ECHS1, ECM1, ECPAS, EDC4, EEA1, EEF1A1, EEF1D, EEF2, EFEMP2, EFHD2, EGFR, EHBP1L1, EHD2, EHD3, EHD4, EIF1AY, EIF2B3, EIF2B4, EIF2S2, EIF3A, EIF3C, EIF3D, EIF3E, EIF3F, EIF3H, EIF3K, EIF3M, EIF4A1, EIF5, EIF5A, EIF6, ELMOD2, ELOB, EMC1, EMC3, EMC7, EML3, ENAH, EPB41L2, EPHA2, EPHX1, EPN1, EPRS1, EPS8, ERGIC1, ERGIC3, ERLIN1, ERLIN2, ERO1A, ERP29, ERP44, ESAM, ETFDH, EVA1B, EXOC3, EXOC5, EXOC7, F11R, F13A1, F2, FABP5, FAF2, FAM114A1, FAM120A, FAM3C, FAP, FASTKD4, FCER1G, FCGBP, FCGR2C, FCN2, FCN3, FECH, FERMT2, FERMT3, FGA, FGB, FGG, FH, FHL1, FHL2, FHOD1, FIS1, FKBP10, FKBP11, FKBP2, FKBP3, FKBP4, FKBP9, FLII, FLNB, FLNC, FLOT2, FN3K, FN3KRP, FRMD6, FSCN1, FYB1, FYN, G3BP1, GALK1, GALNT1, GALNT2, GANAB, GBE1, GBP1, GCA, GCDH, GCN1, GDI2, GET3, GFM1, GFPT1, GGT1, GIPC1, GIT1, GJA1, GLG1, GLRX3, GLS, GLTP, GLUD1, GMFB, GNA11, GNAI3, GNAQ, GNAS, GNAZ, GNB4, GNG12, GNPNAT1, GOLPH3, GP5, GP9, GPC4, GPI, GPLD1, GPX1, GPX3, GPX8, GRB2, GRK6, GRN, GRPEL1, GSDME, GSN, GSPT1, GSTK1, GSTO1, GTPBP2, GUCY1B1, GYG1, HACD3, HACL1, HACL2, HADH, HADHA, HADHB, HARS1, HAS1, HDLBP, HEATR5A, HEBP1, HECTD3, HERC4, HEXA, HEXB, HIBADH, HIBCH, HK1, HK2, HM13, HNRNPAB, HNRNPC, HNRNPH1, HNRNPH3, HNRNPK, HNRNPL, HNRNPR, HP, HPR, HPSE, HSD17B10, HSD17B11, HSD17B12, HSD17B4, HSDL2, HSP90AA1, HSP90AB1, HSP90B1, HSPA2, HSPA4, HSPA5, HSPA9, HSPB1, HSPBP1, HSPD1, HSPH1, HTRA1, HUWE1, HYCC1, HYOU1, IARS1, IARS2, IDE, IDH3A, IDH3B, IER3IP1, IGBP1, IGFALS, IGLL5, IKBIP, IKBKB, ILK, IMMT, IMPDH1, IMPDH2, INHBC, IPO4, IPO5, IPO7, IQGAP1, IQGAP2, ISOC2, IST1, ITGA1, ITGA2B, ITGA5, ITGA6, ITGA7, ITGB3, ITPA, IVD, JAM3, JCHAIN, KARS1, KCNMA1, KDSR, KHDRBS1, KIDINS220, KIF13B, KIF23, KIF2A, KIF5B, KLC2, KLKB1, KPNA3, KPNA4, KPNA6, KPNB1, KRT7, KYAT3, L3HYPDH, LACTB, LAMP1, LAMP2, LARS1, LASP1, LBP, LDHA, LDLR, LGALS1, LGALS3, LGALS3BP, LHFPL2, LIMA1, LIMS1, LIMS2, LIN7A, LLGL1, LMAN1, LMAN2, LMBRD2, LMCD1, LMF2, LMNA, LMNB1, LMO7, LNPEP, LOC102724971, LONP1, LPAR1, LPP, LRBA, LRP1, LRPAP1, LRPPRC, LRRC17, LRRC59, LTA4H, LTBP1, LY6G6F, LYN, LYPLAL1, M6PR, MACF1, MAGT1, MAN1A1, MANF, MAP1A, MAP1B, MAP1LC3B2, MAP2K1, MAP2K2, MAP4, MAP4K2, MAP4K4, MAPKAPK2, MAPRE2, MASP1, MASP2, MAT2A, MBOAT7, MCCC2, MCU, MDH1, MDH2, MEAK7, MECR, MELTF, MFAP2, MFF, MFSD2B, MICAL2, MICOS10, MICOS13, MINDY1, MLEC, MMRN1, MOGS, MPDU1, MPIG6B, MPRIP, MRC2, MRGPRF, MRPL1, MRPL21, MRPL3, MRPL47, MRPL49, MRPS14, MRPS16, MRPS9, MSN, MT-CO2, MTCH1, MTCH2, MTDH, MTHFD1L, MTHFD2, MVP, MXRA7, MYCT1, MYDGF, MYG1, MYH14, MYL12A, MYL6, MYLK, MYO10, MYO1B, MYO1C, MYO1D, MYO6, MYO9B, MYOF, NAA10, NAA15, NAA35, NACA, NADK2, NAGK, NANS, NAPRT, NARS1, NCDN, NCEH1, NCK2, NCKAP1, NCKAP1L, NCLN, NCSTN, NDUFA12, NDUFA6, NDUFA8, NDUFA9, NDUFB10, NDUFB11, NDUFB4, NDUFB5, NDUFB7, NDUFB9, NDUFS1, NDUFS2, NDUFS3, NDUFS7, NDUFS8, NDUFV1, NDUFV2, NEDD8-MDP1, NEK7, NFKB2, NIBAN1, NIBAN2, NIPSNAP3A, NME1-NME2, NME3, NNMT, NOMO1, NPC1, NPEPPS, NPM1, NPTN, NQO1, NRDC, NRGN, NSF, NUCLEOLIN, NUDC, NUDT5, NUMB, NUP93, OAS3, OAT, OPA1, OPTN, ORAI1, OSBP, OSTC, OSTF1, OXA1L, OXCT1, OXSR1, P2RX1, P3H1, P3H3, P3H4, P4HA1, P4HA2, P4HB, PA2G4, PABPC1, PABPC4, PAFAH1B1, PAFAH1B2, PAICS, PAK2, PALLD, PALM2AKAP2, PAPSS2, PARK7, PARP4, PARVA, PARVB, PBDC1, PBXIP1, PC, PCBD1, PCBP1, PCBP2, PCK2, PCMT1, PCNA, PCOLCE2, PCYOX1, PDE5A, PDGFRA, PDHA1, PDHB, PDIA3, PDIA4, PDIA6, PDLIM2, PDLIM5, PDXK, PEA15, PEBP1, PECAM1, PELO, PEPD, PEX11B, PF4V1, PFDN1, PFDN2, PFDN5, PFKM, PFN1, PFN2, PGAM1, PGM3, PGP, PGRMC1, PGRMC2, PHB1, PHB2, PHGDH, PHLDB1, PHPT1, PICALM, PIEZO1, PIGS, PIK3CB, PIK3CG, PIK3R1, PIP4P2, PITRM1, PKM, PKN1, PLAA, PLBD2, PLCB4, PLCD1, PLCG2, PLEC, PLEK, PLIN3, PLOD1, PLOD2, PLOD3, PLP2, PLPP3, PLS3, PLSCR1, PLSCR4, PLXND1, PMM2, PMPCB, PNPLA6, PODXL, PON1, PON2, POR, POTEF, PPA1, PPA2, PPFIBP1, PPIB, PPIC, PPP1CB, PPP1R12A, PPP1R18, PPP2R1A, PPP2R5D, PPP2R5E, PPP4R1, PRAF2, PRDX1, PRDX2, PRDX3, PRDX4, PRDX5, PRG4, PRKACB, PRKAR1A, PRKAR2A, PRKAR2B, PRKCB, PRKCD, PRKCQ, PRKCSH, PRKG1, PRKRA, PRMT1, PRMT5, PROS1, PRPS1, PRPSAP1, PRSS23, PRTFDC1, PSAP, PSAT1, PSD3, PSEN1, PSMA5, PSMB1, PSMB10, PSMB2, PSMB6, PSMB8, PSMB9, PSMC1, PSMC2, PSMC3, PSMC4, PSMC5, PSMD1, PSMD13, PSMD2, PSMD3, PSMD4, PSMD6, PSME1, PSME2, PSTPIP2, PTBP1, PTCD3, PTGES, PTGES2, PTGIS, PTP4A2, PTPN11, PTPN12, PTPN6, PTPN9, PTPRC, PTPRJ, PTTG1IP, PURA, PVR, PXDN, PXN, PYCR1, PYGL, QSOX1, RAB11FIP5, RAB13, RAB18, RAB21, RAB23, RAB27B, RAB2A, RAB37, RAB3C, RAB3GAP2, RAB5A, RAB5C, RAB6B, RAB8B, RABEP2, RABGGTA, RACGAP1, RACK1, RAD23B, RAI14, RALA, RALB, RANBP1, RANGAP1, RAP1B, RAPH1, RARS1, RASA3, RASGRP2, RBBP9, RCN1, RCN2, RCN3, RDX, RECQL, REEP5, RER1, RETSAT, RGS18, RHOQ, RIC8A, RNF14, RNF213, RNH1, RNPEP, RO60, ROCK1, ROCK2, RPL10, RPL10A, RPL11, RPL12, RPL13, RPL13A, RPL14, RPL15, RPL17, RPL18, RPL18A, RPL19, RPL21, RPL22, RPL22L1, RPL23, RPL23A, RPL24, RPL26, RPL27, RPL27A, RPL28, RPL3, RPL30, RPL31, RPL32, RPL34, RPL35, RPL35A, RPL36, RPL36A, RPL36AL, RPL37, RPL38, RPL4, RPL5, RPL6, RPL7, RPL7A, RPL8, RPL9, RPLP0, RPLP1, RPLP2, RPN1, RPN2, RPS10-NUDT3, RPS11, RPS12, RPS13, RPS14, RPS15, RPS15A, RPS16, RPS18, RPS19, RPS2, RPS20, RPS21, RPS23, RPS24, RPS25, RPS26, RPS27L, RPS28, RPS3, RPS4X, RPS4Y1, RPS5, RPS6, RPS7, RPS8, RPS9, RPSA, RRAGC, RRAS, RRAS2, RRBP1, RSU1, RTCB, RTN4, RTRAF, RUVBL1, S100A10, S100A11, S100A16, S100A6, SAMD9, SAMM50, SBDS, SCAMP1, SCARB2, SCFD2, SCO1, SCP2, SCRIB, SCRN1, SCYL1, SDCBP, SDF2, SDHA, SDHB, SEC11A, SEC13, SEC22B, SEC23A, SEC23IP, SEC24D, SEC31A, SEC61A1, SEC61B, SEC62, SEC63, SEL1L, SELP, SEMA3C, SEPTIN10, SEPTIN11, SEPTIN6, SERBP1, SERINC1, SERPINA3, SERPINA4, SERPINB1, SERPINB8, SERPINB9, SERPINC1, SERPINE1, SERPINE2, SERPING1, SERPINH1, SETD7, SFXN1, SFXN3, SGPL1, SH3GLB1, SHMT2, SIRPA, SKAP2, SKP1, SLC12A4, SLC1A4, SLC1A5, SLC25A1, SLC25A20, SLC25A22, SLC25A24, SLC25A3, SLC25A4, SLC25A5, SLC25A6, SLC27A4, SLC2A3, SLC30A1, SLC35B2, SLC38A1, SLC38A5, SLC39A14, SLC3A2, SLC43A3, SLC44A1, SLC44A2, SLC4A7, SLC6A9, SLC7A1, SLC9A7, SLFN14, SLIRP, SLIT2, SLK, SLMAP, SMS, SMYD5, SND1, SNTB2, SNUPN, SNX1, SNX12, SNX3, SNX5, SNX6, SOD2, SPAG9, SPCS1, SPCS2, SPCS3, SPP2, SPR, SPTAN1, SPTBN1, SQOR, SQSTM1, SRC, SRI, SRM, SRMS, SRP68, SRP72, SRPRA, SRPX, SSBP1, SSR1, SSR3, SSR4, ST13, ST3GAL6, STAT1, STING1, STIP1, STOM, STOML2, STON2, STRAP, STT3A, STT3B, STX11, STX12, STX4, STXBP2, STXBP5, SUCLA2, SUCLG1, SUCLG2, SUGT1, SULT1A3, SUMO2, SUN2, SUPT5H, SUSD1, SYDE1, SYK, SYNCRIP, SYNE2, SYTL4, SYVN1, TAF15, TAGLN, TALDO1, TANGO2, TARS1, TAX1BP3, TBC1D15, TBC1D17, TBC1D2, TBCB, TBCE, TBXAS1, TCIRG1, TCP1, TECR, TES, TFRC, TGFB1I1, TGM2, THBS1, THBS2, TICAM2, TIGAR, TIMM44, TIMP3, TIPRL, TJP1, TKT, TLN2, TMED10, TMED2, TMED8, TMEM109, TMEM33, TMEM43, TMTC3, TMX1, TMX3, TNS1, TNS3, TOMM22, TOMM70, TOR1A, TOR1AIP1, TOR1AIP2, TOR1B, TP53I11, TP53I3, TPBG, TPD52L2, TPI1, TPM1, TPM2, TPM3, TPM4, TRAM1, TRAP1, TRAPPC3, TRIM3, TRPM4, TRPV2, TSPAN14, TSPAN15, TSPAN32, TSPAN33, TSPAN4, TSPAN9, TST, TTC27, TTYH3, TUBA4A, TUBA8, TUBB1, TUBB3, TUBB6, TUSC3, TWF1, TXLNA, TXNDC12, TXNDC17, TXNDC5, TXNDC9, TXNRD1, TYMP, U2AF1, UACA, UAP1, UAP1L1, UBA1, UBA5, UBASH3B, UBE2D3, UBE2L3, UBE2Z, UBLCP1, UBR1, UBTD2, UCHL1, UCHL3, UFM1, UGDH, UGGT1, UGP2, UNC13D, UQCRC1, UQCRC2, UQCRFS1, UROD, USO1, USP14, USP15, USP5, USP9X, UTRN, VAMP3, VAMP5, VANGL1, VAPB, VARS1, VASP, VAT1, VCP, VDAC1, VDAC2, VDAC3, VIM, VKORC1L1, VPS11, VPS16, VPS26A, VPS36, VPS45, VPS4A, VPS50, VTN, VWF, WARS1, WASF2, WASHC4, WBP2, WDR77, WLS, XPO1, XRCC6, YARS1, YBX1, YKT6, YWHAE, YWHAG, YWHAQ, ZMPSTE24, ZNF185, ZYX, ZZEF1
Column: JEX2-3-e159-s003.xlsx-HS_vs_UC-Gene_Symbol; JEX2-3-e159-s003.xlsx-HS_vs_UC-group; JEX2-3-e159-s003.xlsx-HS_vs_UC-Gene_Symbol_1; JEX2-3-e159-s003.xlsx-UC_vs_HS-Gene_Symbol

Genes (877): AARSD1, ABHD14B, ABHD16A, ABI1, ABI3BP, ABLIM3, ABR, ACAT2, ACOT13, ACOT2, ACOX1, ACSL3, ACSS2, ACTC1, ACTN3, ADAM10, ADAMTS13, ADAMTSL1, ADD3, ADGRL2, ADI1, AFAP1, AFP, AGL, AGPAT1, AGPS, AGRN, AHSA1, AHSG, AK2, AK4, AKR1A1, AKR1C3, AKR7A2, ALB, ALDH18A1, ALDH1B1, ALDH4A1, ALDH7A1, ALG5, ANGPT1, ANGPTL2, ANGPTL4, ANGPTL6, ANKRD28, ANO6, ANP32B, AP1B1, AP2A1, AP2A2, AP2M1, APEH, APOA1, APOC1, APOC3, APOF, APOL1, APOM, ARAP1, ARFGAP2, ARG1, ARHGAP35, ARHGAP6, ARHGDIB, ARHGEF1, ARHGEF17, ARIH1, ARL15, ARL3, ARL6IP5, ARPC1B, ARPC3, ARRB1, ASAP1, ASNS, ASPH, ASS1, ATG3, ATIC, ATP11B, ATP11C, ATP13A1, ATP2A3, ATP2C1, ATP5F1D, ATP5PF, ATP6V0D1, ATP6V1H, ATP8A1, B2M, BABAM1, BAK1, BAX, BCAT2, BCS1L, BID, BRK1, BTK, C11orf68, C12orf75, C1GALT1C1, C1QB, C1R, C1S, C4A, C4B, C4BPA, C4BPB, C5, C6, C6orf120, C8A, C8B, CA2, CACNA2D1, CALCOCO2, CALD1, CAMK1, CAMP, CAP1, CAPN2, CARMIL1, CARS2, CASP3, CAVIN2, CAVIN3, CBR1, CCDC47, CCN1, CCT3, CCT5, CCT8, CD226, CD248, CD36, CD37, CD40, CD47, CD5L, CD9, CD99L2, CDC42, CDC50A, CDH11, CDH2, CDH5, CDH6, CDIPT, CEMIP, CERCAM, CETP, CFH, CFHR1, CFHR2, CFHR3, CFP, CHIA, CHMP1A, CHMP4B, CHMP6, CHORDC1, CHUK, CIB1, CKB, CLDN3, CLDN5, CLEC11A, CLEC1B, CLIC4, CLINT1, CLMP, CLU, CMBL, CMIP, CMPK1, CNOT12, CNTN1, COASY, COL10A1, COL11A1, COLEC10, COLEC11, COMMD8, COMP, COPA, COPB1, COPS2, COPS4, COPS5, COPZ1, CORO1A, CORO1B, CORO1C, CP, CPNE8, CRAT, CRELD1, CSE1L, CSNK2B, CST3, CSTB, CTBP2, CTSA, CTSB, CTSL, CTSZ, CUTA, CXCR4, CYB561, DAD1, DAG1, DARS1, DBNL, DCTN1, DCTN2, DCTN5, DDB1, DDR2, DDX1, DDX3X, DDX5, DECR2, DENND3, DENND4C, DHRS7, DIAPH1, DLG1, DMBT1, DNAJB4, DNAJC13, DNASE1L1, DNM1, DNM2, DOCK11, DOCK7, DPM1, DPP4, DPP9, DPYS, DPYSL2, DRG1, DSC1, DTYMK, DUSP23, ECHDC1, EFEMP1, EHD3, EIF1AY, EIF2B1, EIF3A, EIF3B, EIF3F, EIF3M, EIF4G3, EIF5B, EIF6, ELMO1, ELMO2, ELOC, EMC1, EMC2, EML2, EML4, EPRS1, EPS15, ERO1A, ESYT1, EVA1B, EXOC3, EXOC4, EXOC7, F10, F11, F11R, F13A1, F2R, F7, FABP1, FABP5, FAF2, FASTKD4, FBLN1, FCER1G, FCGBP, FCGR2C, FCN2, FCN3, FECH, FERMT2, FERMT3, FGA, FGB, FGG, FGL2, FHL1, FHL3, FHOD1, FKBP10, FKBP4, FLNB, FLOT1, FMOD, FN3K, FN3KRP, FOCAD, FST, FSTL1, FYB1, FYN, G3BP1, GADD45GIP1, GALK1, GALNT2, GALNT5, GAPVD1, GBA1, GCA, GCLM, GCN1, GDI1, GFM1, GFPT1, GFUS, GIPC1, GLIPR1, GLOD4, GLRX, GLTP, GNA11, GNAI1, GNAQ, GNAZ, GNE, GNL1, GNPNAT1, GOLM1, GOT1, GP1BB, GP5, GPLD1, GPR108, GPS1, GPX3, GRK6, GRN, GSDME, GSS, GSTO1, GTPBP2, GUK1, GYPC, HABP2, HACD3, HAPLN1, HBA1, HEATR5A, HECTD3, HERC1, HERC4, HEXB, HGFAC, HIBCH, HINT1, HINT3, HK2, HLA-B, HM13, HMOX2, HNRNPC, HNRNPD, HNRNPF, HNRNPM, HNRNPR, HP, HPCAL1, HPR, HPSE, HSD17B10, HSD17B12, HSD17B4, HSPA8, HSPH1, HTATIP2, HTRA1, HUWE1, IDH3B, IGF1, IGF2, IGF2R, IGFALS, IGFBP2, IGFBP6, IGLL5, IL1RAP, IL6ST, ILK, IMPDH1, INHBC, IPO4, IPO7, IQGAP2, ISLR, ITGA2B, ITGA4, ITGA6, ITGA7, ITGB3, ITGBL1, ITIH2, ITIH3, ITPA, JAM3, JCHAIN, KALRN, KARS1, KCNA3, KCNMA1, KDSR, KIAA0513, KIF13B, KIF23, KIF2A, KRT14, KRT6A, L3HYPDH, LAMB1, LBP, LCP1, LEPROT, LGALS1, LGALS3BP, LHFPL2, LIMS1, LIN7A, LMAN2, LMBRD2, LMNB1, LNPEP, LNPK, LOC102724971, LONP1, LOX, LPL, LPP, LRRC17, LRSAM1, LSM12, LTA4H, LTBP1, LTF, LUM, LY6G6F, LYN, LYPLA1, LYZ, M6PR, MAN1A1, MAP1A, MAP2K1, MAP4K2, MAPRE2, MASP1, MASP2, MAT2A, MEAK7, MED17, MFSD1, MFSD2B, MMRN1, MMS19, MPIG6B, MPRIP, MRC2, MRPL1, MRPL44, MRPL47, MRPL49, MRPS14, MST1, MT1F, MTCH1, MTDH, MTOR, MTX2, MXRA8, MYADM, MYCT1, MYH14, MYLK, MYO10, MYO1D, MYO1E, MYO6, MYOF, NACA, NADK2, NAGK, NAP1L4, NARS1, NCAM1, NCEH1, NCK2, NCKAP1, NCKAP1L, NCSTN, NDUFA6, NDUFS1, NDUFV2, NHERF1, NME3, NNMT, NNT, NONO, NPLOC4, NPM1, NRDC, NRGN, NTMT1, NUCB1, NUCB2, NUCLEOLIN, NUDC, NUMB, OAT, OLFML3, OMD, ORAI1, OSBP, OSBPL8, OTUB1, OXSR1, P2RX1, P4HA1, PACSIN2, PACSIN3, PAK2, PAPSS2, PARVB, PC, PCBD1, PCK2, PCLO, PCNA, PCOLCE2, PDCD10, PDCD6IP, PDGFRB, PDHA1, PDHB, PDIA3, PDLIM2, PDLIM4, PDXK, PECAM1, PEF1, PFDN1, PFKL, PFKM, PFN1, PGP, PGRMC2, PHLDB1, PI4K2A, PIEZO1, PIK3CG, PIK3R1, PIP4P2, PKN1, PLA2G4A, PLAUR, PLBD2, PLCB4, PLCG2, PLD3, PLEK, PLOD1, PLOD2, PLSCR1, PLSCR4, PLXDC2, PLXND1, PMVK, PNPLA6, PON1, PON2, POR, PPA1, PPARD, PPP1R12A, PPP2CB, PPP2R5C, PPP2R5D, PPP2R5E, PPP3CB, PPP4R1, PRDX1, PRKACB, PRKAR1A, PRKDC, PROC, PROS1, PRPS2, PRTFDC1, PSAP, PSMA1, PSMA2, PSMA5, PSMB2, PSMB5, PSMB6, PSMB9, PSMD3, PSME1, PSTPIP2, PTCD3, PTGES, PTGIS, PTGS1, PTP4A2, PTPA, PTPN6, PTPRG, PTPRJ, PTTG1IP, PTX3, PYCR1, PZP, QDPR, QSOX1, RAB10, RAB11B, RAB1A, RAB21, RAB23, RAB27B, RAB31, RAB34, RAB37, RAB3C, RAB4A, RAB6B, RAB7A, RAB8A, RAB8B, RABGGTA, RAC1, RACGAP1, RALB, RANBP1, RANGAP1, RAP1B, RAP1GAP2, RASA1, RASA3, RASGRP2, RBBP9, RBP4, RCN1, RCN3, RECQL, RELCH, RER1, RETN, RGN, RGS10, RGS18, RGS6, RHOQ, RHOT2, RIC8A, RIDA, RNF14, RNF213, RNH1, RO60, ROCK1, ROCK2, RPL22, RPL22L1, RPL26, RPL36, RPLP1, RPLP2, RPN2, RPS13, RPS14, RPS19, RPS20, RPS28, RPSA, RRAD, RRAGB, RRBP1, RSU1, RTCA, RUSF1, S100A16, S100A4, SAA2-SAA4, SAMD9, SAMM50, SCRN1, SCYL1, SDHA, SEC13, SEC24D, SEC31A, SEC61A1, SEL1L, SELENOF, SELENOP, SEMA3C, SERPINA3, SERPINF2, SERPING1, SGTA, SH3GL1, SKAP2, SLC12A6, SLC12A9, SLC16A7, SLC25A13, SLC25A3, SLC25A4, SLC30A1, SLC30A7, SLC43A3, SLC44A1, SLC6A9, SLC7A5, SLC7A6, SLFN14, SLIRP, SLMAP, SMYD5, SNF8, SNTB2, SNX1, SNX17, SNX3, SORD, SPAG9, SPARC, SPOCK1, SPR, SPRR3, SQSTM1, SRC, SRI, SRM, SRMS, SRP54, SRP72, SRPX, SRSF7, STC2, STK26, STK38, STK39, STOM, STOML2, STON2, STRN, STRN3, STXBP1, STXBP2, STXBP5, SUCLG1, SUGT1, SULT1A3, SYK, SYTL4, TAF15, TALDO1, TANGO2, TAOK3, TBC1D15, TBC1D17, TBCB, TBK1, TBXAS1, TCIRG1, TG, TGFB1I1, THBS1, THBS4, TIMP1, TIMP2, TIMP3, TKFC, TKT, TMED8, TMEM165, TMOD2, TMTC3, TMX1, TMX3, TNC, TNPO3, TNS3, TNXB, TOM1, TOMM22, TOMM34, TOR1A, TP53I3, TRAPPC2L, TREML1, TRIM3, TRIO, TRIOBP, TRIP10, TRPM4, TSPAN14, TSPAN15, TSPAN32, TSPAN4, TSPAN6, TSPO, TTC27, TTC7B, TTLL12, TTYH3, TUBA1A, TUBA4A, TUBA8, TUBB1, TUBB4B, TUBB6, TUBGCP3, TXNDC12, UAP1, UBASH3B, UBE2D3, UCHL1, UFM1, UGDH, UGGT1, UPF1, USO1, USP14, USP15, USP24, USP5, USP9X, UTRN, VAMP1, VAMP8, VARS1, VASP, VAT1, VAV1, VCAM1, VPS11, VPS13C, VPS16, VPS26A, VPS45, VPS4B, VTA1, VTN, WASHC5, WBP2, WDR1, WDR13, WLS, WNT5B, XPO1, XPOT, XRCC5, XRCC6, YKT6, YWHAH, YWHAZ, ZNF185, ZYX, ZZEF1
Column: JEX2-3-e159-s003.xlsx-SU_vs_UC-Gene_Symbol; JEX2-3-e159-s003.xlsx-SU_vs_UC-group; JEX2-3-e159-s003.xlsx-SU_vs_UC-Gene_Symbol_1; JEX2-3-e159-s003.xlsx-UC_vs_SU-Gene_Symbol

Paper: PMC11212298 (part 1 of 2)
